Paper: PMC11019343
Gene lists read by software from the paper's tables and supplementary files (Rummagene). Names were converted to human gene symbols, whatever the organism studied; row order is not kept.

Column: v1.xml-Table_1-siRNA
Genes (5): SFRP1, THBS2, LTBP1, LGR4, SKP1
